Paper: PMC4627416
Source: Rummagene, which extracts columns of genes from supplementary tables. Genes are given as human symbols even where the study used another organism, and not in the table's order.

Column: aci-suppl.1-2015-001.nxml--IHC_MARKER
Caption: by the discovery of fusion genes resulting from reciprocal translocations characteristic of specific diagnoses (**Table 2**)  Fusion gene product markers or surrogates detected by IHC staining.**FLI1ERGAP1βTLE1ALKROS1NR4A3BCL2WT1MYCNUTBCL6TFE3ZAP70MUC4CCNB3
Genes (15): ALK BCL2 BCL6 CCNB3 ERG FLI1 MUC4 MYC NR4A3 NUTM1 ROS1 TFE3 TLE1 WT1 ZAP70
